Source: Rummagene, which extracts columns of genes from supplementary tables. Genes are given as human symbols even where the study used another organism, and not in the table's order.

Genes (13): DGKQ FGF20 GAK GBA1 GCH1 LRRK2 MCCC1 RIT2 SCARB2 STK39 STX1B SYT11 VPS13C
Column: nihms-1735986.nxml--Genes_tested
Caption: candidate genes (14 genes with genome wide significance,(Nalls et al., 2014) p < 1×−08, **Table 1**  Genes tested in Drosophila screen. The human GWAS nominated gene is shown in the left hand column and the Drosophila ortholog(s) on the rightGWAS CandidateDGKQFGF20GAKGBAGCH1INPP5fLRRK2MCCC1RIT2SCARB2STK39STX1BSYT11VPS13C

Paper: PMC8502212
